Paper: PMC3939680
Gene lists read by software from the paper's tables and supplementary files (Rummagene). Names were converted to human gene symbols, whatever the organism studied; row order is not kept.

Column: fphys-05-00087.nxml--Genes
Caption: a well-known association. Peutz-Jeghers Syndrome (PJS), which is associated with germline mutations in the STK**1**  Pancreatic cancer susceptibility genesONCOGENEBRAFAKT2KRASTUMOR SUPPBRCA1BRCA2PALB2PTENp16/CDKN2AMMR (MLH1,2)APCTP53ATMSMAD4/DPC4STK11/KKB1
Genes (10): PALB2, APC, BRCA2, PTEN, TP53, BRAF, AKT2, ATM, KRAS, BRCA1
